Paper: PMC10766711
Source: Rummagene, which extracts columns of genes from supplementary tables. Genes are given as human symbols even where the study used another organism, and not in the table's order.

Column: Table_8.xlsx-S8-Table_S8_Probability_of_relapse_from_log_rank_test; Table_9.xlsx-List_1-Table_S9_The_prevalence_and_significance_of_the_six_most_frequently_mutated_genes_in_cohort_in_two_databases
Caption: Click here for additional data file
Genes (6): APC, BRCA1, CDKN2A, BRCA2, ATM, TP53

Column: Table_6.xlsx-S6-Unnamed_1
Caption: Click here for additional data file
Genes (6): PIK3CA, BRCA2, TP53, BRCA1, ATM, CDKN2A

Column: Table_3.xlsx-List1-Table_S3_Axen_Panel_I_-_Macrogen_88_genes
Caption: Click here for additional data file
Genes (85): HNF1A, JAK3, AKT1, MAP2K4, MYCN, TP53, RB1, FANCC, STK11, NPM1, ETV1, ALK, CTNNB1, FLT3, DDR2, MPL, ATM, AKT3, FGFR2, BRAF, KRAS, FGFR1, FGFR4, CEBPA, SMAD4, MAP2K1, CDH1, FANCA, ETV5, EZH2, ERBB4, RAF1, PIK3CA, AXL, PIK3R1, PTPN11, ESR1, ABL1, AR, FANCF, CDK6, GNAQ, CDKN2A, NRAS, ERBB2, ETV4, RUNX1, RET, SMARCB1, GNA11, MAP2K2, JAK1, HRAS, PDGFRA, APC, FGFR3, MTOR, IDH2, CSF1R, KDR, WT1, BRCA2, FOXL2, EGFR, MYC, KIT, GNAS, BRCA1, PTEN, JAK2, CCND1, PPARG, ERBB3, NTRK1, MLH1, ROS1, SRC, VHL, NOTCH1, SMO, ERG, MET, NTRK2, NTRK3, FBXW7

Column: Table_3.xlsx-List1-Unnamed_2
Caption: Click here for additional data file
Genes (82): DDR2, CTNNB1, ERG, FANCA, PPARG, PTEN, ERBB3, AKT3, EGFR, RB1, NPM1, ATM, FBXW7, FANCF, KDR, CDKN2A, AR, ROS1, PTPN11, AKT1, HRAS, GNAS, MYCN, FGFR4, GNA11, PIK3R1, ETV5, HNF1A, MTOR, KIT, MLH1, KRAS, ETV1, RAF1, NOTCH1, CCND1, BRCA2, ALK, TP53, GNAQ, BRCA1, BRAF, JAK2, FANCC, NTRK1, RUNX1, APC, WT1, ERBB4, ABL1, FGFR1, SMAD4, FGFR2, MYC, RET, AXL, ERBB2, CDH1, CSF1R, SMO, FLT3, PIK3CA, MAP2K4, VHL, MET, JAK1, FOXL2, NTRK3, IDH2, SMARCB1, CEBPA, PDGFRA, MPL, CDK6, MAP2K2, EZH2, MAP2K1, JAK3, NTRK2, ESR1, NRAS, FGFR3

Column: Table_5.xlsx-S5-Unnamed_2
Caption: Click here for additional data file
Genes (28): PPARG, MLH1, TP53, RB1, FGFR2, SMARCB1, STK11, APC, PIK3CA, ATM, KIT, IDH1, MAP2K1, RAF1, HRAS, PDGFRA, FANCA, PIK3R1, CDKN2A, PTEN, BRCA2, FOXL2, BRAF, MET, BRCA1, VHL, FBXW7, FGFR3
